Paper: PMC12019422
Source: Rummagene, which extracts columns of genes from supplementary tables. Genes are given as human symbols even where the study used another organism, and not in the table's order.

Column: 44319_2025_Article_421.nxml-Table_1-Unnamed_1
Genes (48): ABCA1 ABCE1 ACOT8 AP1M1 APOBEC3F APOBEC3G BST2 BTRC CCR5 CD209 CD4 CDK9 CPSF6 CUL5 CXCR4 DCAF1 DDX1 DDX24 DDX3X DDX5 DHX9 ELOB ELOC GEMIN2 HCK LARP7 LCK MED14 NFATC2 NPM1 NUP153 NUP62 NUP98 PACS1 PACS2 PAK2 PDCD6IP PIN1 PPIA PSIP1 RAD23A RBX1 SART3 SMARCB1 SNF8 STAU1 TSG101 UNG
